Paper: PMC8796999
Gene lists read by software from the paper's tables and supplementary files (Rummagene). Names were converted to human gene symbols, whatever the organism studied; row order is not kept.

Column: fimmu-12-813747.nxml--Targets
Caption: to provide tumor-suppressor miRNAs to mediate tumor growth suppression and realize personalized treatment ( **Table 3**)  Identification of exosomal miRNAs as potential anti-glioma therapeuticsCyclin D1, CyclinA, E2F1, CXCR4 pathwayPDCD4 and RECK(FOX)A2JAG1ROBO1XIAPEGFR, NF-κB and SMAD4EZH2CYP2J2SLC31A1AGAP2CDK6
Genes (8): AGAP2, CDK6, CYP2J2, EZH2, JAG1, ROBO1, SLC31A1, XIAP
